Source: Rummagene, which extracts columns of genes from supplementary tables. Genes are given as human symbols even where the study used another organism, and not in the table's order.

Genes (2166): SIRT5, OXSR1, RBM22, DOCK7, PPOX, CYFIP1, DNM2, PCNA, ALDH3B1, CHD3, SQSTM1, PMPCB, NAGK, SENP1, NARF, ZNF280C, ACTN3, TLE1, HARS1, TMX1, PRMT7, RPP40, SMARCC1, MIB1, NUDT19, DPP9, MYL11, VPS26A, ATP5PB, TST, IMMT, SNRPD1, FBL, ZKSCAN8, EEF1G, ACOT13, RBBP7, MDH2, POFUT1, PARD6G, TBL1XR1, CLGN, LIMA1, MSH2, GATA6, SLU7, CHD2, EIF2S1, G6PD, MCM7, PCBP1, PYCR1, RPS19, KDM1A, PIGT, TXNRD1, SLC30A1, ANKRD52, PAPSS2, NIPSNAP3A, SEC23B, HSPA9, P4HB, SF3B4, APOBEC3D, KRT35, CCT3, SEC11A, NUP37, FBXO11, FKBP3, DNAJC10, EIF3D, PRKDC, MOB1B, C1QBP, CAMK2G, CENPB, ADAR, NAA35, TNPO1, GAPVD1, EIPR1, RPL11, UBAP2L, MAPK4, LRPPRC, LCMT2, RPS5, SLTM, SDF2, BRPF1, EGLN1, CTSC, RAB11A, PSPC1, GLRX3, TRAF6, MYO6, NFX1, HSD17B4, PES1, KRT27, SEC23A, ERLEC1, RAB8B, RAB39B, CSTA, ST13, IDH3B, CENPV, UFL1, TNPO3, CCNB1, RHOA, ZNF8, ATAT1, PAFAH1B1, DDX20, TLK1, GLS, STARD9, LBR, CNDP2, EXOSC7, SRP72, SSR1, MRPS27, TAPBP, FSCN1, SAP130, METTL3, CCT7, BCKDHA, ANKRD44, MSMO1, CDK11B, IDH2, PCCA, SEC61A1, DDX39B, GLMN, PPP1CC, ALDH9A1, SPTAN1, PRKAG1, VPS39, KRT18, ELOA, NAA40, YARS1, CARS2, HLA-C, LGMN, VARS1, PGM1, EIF3A, RAB5C, WARS2, VDAC3, ARPIN-AP3S2, GLYR1, CNN3, MTA2, GNB3, CSDE1, TXNDC5, RPS27L, CRKL, AP1B1, NUP155, ORC4, VAPA, FAM91A1, SMARCA5, MAPRE2, RANBP2, TUBB2B, HMGCS1, EMC1, DUSP11, SPTBN4, METAP1D, SRPRB, LDHAL6B, TMEM201, YY1, NOL6, PPA1, AGAP3, WRNIP1, PPA2, GDI1, NADK2, AP2B1, SLC30A7, UNG, RPL22, NCBP1, RAP1GDS1, PRPSAP1, FLNB, KEAP1, TWF1, EEF1B2, ATP13A1, RTN3, L3HYPDH, SIX2, EIF2B5, SYNCRIP, TALDO1, CS, PPP3CA, VCL, WDR54, UBA52, PDE12, SNRPC, PREP, WDR62, NDUFS2, DCAF10, TIPRL, DRG1, WDR48, KHSRP, UBA6, DYNC1H1, NFATC1, LENG8, RPS27A, ATP5F1B, ACAD9, PLOD3, MEPCE, VTA1, RPS27, NUDT9, COPG2, SRRT, LIN7C, ATG9A, H1-1, NAMPT, MPST, ZNF362, CKAP2, SAMHD1, RCN1, GTF3C2, LMAN1, ADISSP, CKM, PSMA6, SLC25A10, RPRD1A, PPM1F, AIMP2, EMD, EIF4G3, PRKCI, ANXA6, WDR18, TAF5, THOC2, TBL3, TKT, TARS2, GNAI2, CUL2, WDCP, ACTA1, STRAP, SUPV3L1, KDM2A, HNRNPCL1, KIFBP, SPCS2, SUN1, CDK13, DHCR7, COLGALT1, FOXS1, FASTKD2, LIG3, TM9SF3, PALS1, IGFBP3, HNRNPM, NT5DC2, ACACB, SLC25A1, RRP12, SERBP1, SEC24D, ASMTL, GTPBP4, SP100, VRK1, GCLC, USP9X, SPEN, FTO, AGPS, PKN2, VDAC2, MKRN2, CASP2, SLC1A5, RPL28, LSS, CCNT1, NOP2, RCOR3, ZNF146, TBC1D4, C11orf58, MYH1, ARF1, MAGT1, RAF1, CLINT1, CPD, TMED7, RPL10, DDX3X, MOV10, CTBP1, SMAD5, RPS18, ACOX1, RPL5, FOXC2, CRTAP, NEB, UCHL1, IGF2BP2, GMPPA, FBXL18, TUBB6, RPA2, PGK1, PDXK, HSPE1-MOB4, DHX38, ZFP42, NUP93, RPL23A, RPL4, RPL26, HNRNPCL2, ERAL1, EIF5A, RLIG1, GLUD2, TRAPPC8, SNX18, HSD17B12, TIAL1, MYL1, ATXN2L, TACO1, B3GLCT, SMARCC2, PPIF, GPI, STRN, SNX6, MAP4K4, ELAVL1, RTRAF, SIN3A, MFGE8, OGDH, SNW1, HSD17B7, ATP2A2, CDX2, RPS15A, MAPK8IP3, ILF3, MID1, DCPH1, PALD1, HOXA1, PITHD1, PPIL4, XRCC5, DHX57, NDUFS6, MYDGF, SPTBN5, CCT6A, CAD, ELP3, S100A7, NUP133, HDAC6, RPL18, ARPC3, CKS2, EPPK1, ARMC6, DCAF13, TUBA1A, RPS2, MCCC1, RAB5B, ACSL3, COPZ1, PPWD1, H3-3B, APOBEC3F, HSPA1B, PSMD10, LRRC59, TAB2, CARHSP1, ARIH2, RPL6, GPS1, PHYH, SPTB, GTPBP3, GMPPB, PDCD11, ARG2, PRDX4, ALDH7A1, KIF5C, ALDH3A1, NAA10, HINT3, ALDOC, RPL3L, TPT1, IPO4, PAIP1, CKMT1A, ATP1A4, RSBN1L, TSLIG3A, CBLB, PHIP, POTEI, ORC5, UROD, NSDHL, ARHGEF7, COPS2, PARP12, POP1, LEF1, EPB41L4B, ZNF574, GSTM3, LAS1L, HSPD1, PABPC1, NME3, SEPTIN8, COPS6, BAG6, HBS1L, COASY, NFS1, CCT4, SCD, PTCD3, VAT1, XPNPEP1, DSG1, MAP4K5, POGZ, U2SURP, MYH8, RDH11, ACAD11, IK, ACOT9, UTP15, CHAMP1, IPO9, GPHN, RPL17-C18orf32, PM20D2, WAPL, MYL3, EED, PCID2, AARS1, MRPL58, RAB4B, PPP5C, TBC1D15, ARHGAP1, PRDX6, TNNT1, AGO2, CYB5R3, PBX1, WDR82, TUBB1, HNRNPK, PDP1, CDC37, ATG3, MAPK14, EIF3C, DDB1, KRT75, SLC12A2, IARS2, NUP43, ZC3HAV1, BPHL, GALT, ETFA, RABEPK, PSMG1, PFAS, GNPDA1, ZNF629, PI4KB, ZNF384, PHF6, PPM1A, TTF2, NCAPG, WDHD1, HNRNPDL, ARF5, PIK3R4, XPO7, TUBA3E, PCYT2, FECH, CLIC4, RIOX2, SRPRA, ZC3H7A, PRPF40A, ADD1, POLR2A, CTH, TTC38, ABCD3, ABLIM1, RRM2, RPRD2, CAMK2D, MEMO1, FARSB, WDR89, AGO1, PCK1, TMPO, TBCE, PTPN11, WDR26, RBMX, CSNK1D, HNRNPA0, RPL9, NDRG3, POLR1C, JADE3, CEBPZ, ACTR1A, DNAJA2, DCD, LRPAP1, PLEC, IDH1, CCAR2, CPOX, AAR2, ERCC2, RPS26, IVD, CTSD, CLPB, PRDX2, BOP1, RBM27, RPS8, RIPK1, SYAP1, METTL17, RANGAP1, SF1, IGF2BP1, DCTPP1, POLDIP3, RRAGA, TCP1, TBCD, LDHB, TPP1, PON2, MCCC2, GTPBP1, HAGH, CSNK2A1, TUBAL3, OGT, PLOD2, LMNB1, SAFB, ZNF638, MRPS10, OAT, PLOD1, UQCRC2, TRIP6, SUPT16H, HMGB1, CSTB, SNX5, BRIX1, SNRNP200, HNRNPAB, IARS1, NUCB1, INTS11, SLC25A6, CISD1, MYL6B, QSOX2, EXOC1, TOX4, USP9Y, KRT15, HDAC1, STMN1, MRI1, CHD5, PTPN1, WDR45B, NUP107, COPB2, RPL39, CTTN, VIM, SRP54, KAT7, MYH4, FARSA, DCTN1, NOP58, NIP7, PKM, FN3KRP, HNRNPC, ARPIN, EEF2, PSMD13, ZNF768, HERC5, GYS2, POLDIP2, UCK2, SNRNP70, ERP44, SEPTIN2, NAPA, MTMR6, TFAP2B, RPL27, EIF4B, XPOT, METAP1, FOXP1, RPS3A, CHD4, PDHA1, UBAP2, RCC2, SLC25A31, MAD2L2, KRT34, MRPS11, PARD6B, HSPA4, SFN, NAT10, DNPEP, GRWD1, MAT2B, SART1, SMC4, PSMD9, ABCF2, EEF1E1, NCLN, SYNE2, RBM42, SEC16A, PSMB2, NSF, NEFH, IMP4, SRPK1, ANXA5, MRPL27, CTIF, DNAAF5, DCPS, SAR1A, AP3S1, MACF1, RPL30, SPTY2D1, ZFP64, ARPC2, SERPINB4, EEF2K, SUZ12, THOC5, ZNF326, WDR36, NELFB, IRS4, POU3F2, SEC24A, LMAN2, HAT1, HDHD5, SF3B2, HKDC1, ADSL, MCAT, PRMT1, ABHD10, SHMT1, SNRPE, DDX27, IMPDH2, F2, ATP1A1, MYBBP1A, ERO1B, ZBTB9, NIPSNAP2, PSMA1, DDX50, DNAJB12, TTI2, WDR43, DYRK1A, U2AF1, MRPL13, RNPEP, NCKIPSD, PRKACB, ACOT7, BANP, METTL2B, SMARCA2, GANAB, ATXN10, SPTBN1, WDR1, FUBP3, ORC3, HNRNPA1L3, DPM1, SPAG9, SMPD4, ACTN1, ACSS1, RPL36, RPS6KA2, EIF2S3, TOX3, RPL3, ZNF174, POLR2B, RAVER2, PYCR3, AURKA, SATB1, YTHDC2, MRTFB, FLNC, COQ6, COX6A1, YWHAZ, FASTKD4, COPG1, PITRM1, CHERP, LDHA, CBLL1, PDIA6, TCF7L2, MRTO4, SLC16A1, DPP3, RIOK1, RBM6, CMTR1, MRPS18B, TRAP1, PIR, RACK1, CBL, TXLNG, H2AZ1, NOL11, ATXN2, ALAS1, RPS7, GET3, WDR46, PDIA4, BMAL1, TBCB, VCPIP1, SMAD3, RPUSD2, GTF3C4, MED15, CAPZB, PRKACA, DDX39A, AFP, ARPC1A, SEPTIN5, POLR2H, FMC1, GSTM5, PRCP, RIC8A, NOMO2, CCDC50, MTHFD1, BZW1, RGPD1, WWOX, TMED4, SLC4A7, KLHL18, PSMA3, DSP, HK3, DCP1A, RBM14, RAP1A, PHGDH, ACOT1, MPI, CUL4B, RBM20, BAZ2A, PHB1, ATP6V1A, ILF2, PLAA, PTGFRN, CPNE3, LUC7L, NBR1, BCAS3, GSE1, RPL10A, TRA2A, RANBP9, PSMD7, RPL19, TRMT2A, LDB3, FKBP4, POLD3, PPP1R8, SF3B5, DDB2, MRPS2, AHCYL2, GMPR2, SMAD1, IQSEC3, MYH9, PSMD14, RPS16, POR, ARPC4-TTLL3, TEAD1, PRMT8, APEX1, STT3B, CIAO1, ACTBL2, PPIA, PRKACG, SMAD4, FAM20B, TJP1, TTLL12, CTBP2, LGALS7, H6PD, KRT77, CUL3, RPS15, PCMT1, KPLCE, PRDX3, UBA2, DPYSL5, MTDH, PSMD12, NIT1, DSC3, GLUL, PRMT3, PFKP, ALG6, PTGES3L-AARSD1, PRMT5, TSN, OGFOD1, LARS2, TPX2, TARS1, COPS3, HDAC2, SF3A2, RCC1, CPS1, BAZ1B, PRKRA, L3MBTL3, PNP, TOP1, PEPD, APTX, PSMF1, ABCE1, GNAS, TUBB4B, EXOSC9, EHD1, SMS, STIP1, PLS1, SLIT2, DDX4, SEC23IP, APMAP, SLC25A5, CLUH, NUFIP2, CSRP2, EARS2, DHX15, PGM2, NCAPH, DYNLT3, HNRNPR, PPP2R2A, SIN3B, GPSM1, DSC1, RPSA, ACACA, ARL1, GNE, USP11, RUVBL2, SPTBN2, NOMO1, SEC63, ADNP, ZNF622, KPNA6, CPT2, RPL35A, TOMM40, RPN1, MYH10, NDRG1, SMARCA1, SLK, MRPL22, ECM1, NARS1, NAP1L4, RPS6, TP53, MOGS, PSMD6, CLIC1, PCYOX1, RPS14, RANBP1, ACTN2, MECP2, OCRL, MCM4, NDUFC2, ENO1, SCPEP1, ANXA2, ETF1, RPS25, BSG, TLK2, CDC40, ACO2, NAA15, PELO, HMOX1, HNRNPH2, PSMC4, IMPDH1, WDR11, PRDX1, VPS29, PLG, FHL1, SLC3A2, SH3BP1, MAGOH, RAB39A, ARPC1B, NUP210, LUC7L2, PCBD1, ERGIC3, FBRS, LCP1, AHCYL1, TECR, NDUFS3, ZNF703, FLNA, BAIAP2L1, HNRNPA3, CHDH, SCP2, POLR1A, TSR1, SETMAR, DVL3, LSG1, COPA, PAPOLA, IPO8, RPL18A, HINT1, EIF2B2, SLC39A14, MRPS7, LIN7A, SNIP1, RBBP4, RPLP2, NDUFA10, SUV39H1, RAB7A, TMLHE, HECA, AP2S1, FERMT2, PGM3, RNH1, WDR59, YLPM1, MAP3K20, ADH5, KIF18A, GLUD1, YWHAG, RRM1, ADPGK, PHF3, HK2, HNRNPLL, ME2, GSPT1, APOB, MYH6, NDUFA6, HARS2, CTNNB1, EIF3E, CAPNS1, KIF5B, BOLA2B, PDLIM5, ACLY, BPTF, PTBP1, TOP2B, IPO7, PDLIM4, MINK1, MTCH1, KRT9, RBM15B, ESD, ANKRD28, SRP68, BUB3, XRN2, MYG1, RBM33, ELP1, ZNF346, FAM50A, PDIA3, SSR3, OSBP, GTF2I, BCCIP, PPAN-P2RY11, CRTC2, SNRPB, SEC61A2, CDK6, ZNF24, NDUFS5, TRMT1, CLASP1, PNN, CARS1, KIF1C, SMARCA4, GLDC, NKRF, DES, MED1, RPL13A, TNNC1, CAP1, SEC31A, PC, HCFC1, DYNLL2, NOC2L, NPEPPS, YWHAE, MTCH2, NAP1L1, RBM39, KIF1B, UNK, CTNND1, ALDH1B1, PRPF38A, BLMH, HMGXB4, PPP2R1A, CLK1, EXOC2, SKIC8, EXOSC10, H1-3, TMEM11, USP10, ZFP3, RPS6KA6, KIN, PPIL2, POTEF, DDX5, HNRNPD, HNRNPF, SURF2, ITIH2, FAF2, HSP90AB1, DDX18, GART, NACA, EML1, EHD2, DLGAP5, BKGD, RBMXL1, HNRNPH3, CTPS1, GMPS, KDM3A, ZW10, WARS1, BAG3, RNF20, PPP3CB, NAA25, UAP1, HSPA2, CIP2A, ZNF318, CIAO3, WDTC1, TNNT3, PIP4K2A, ARRB2, UTP18, RPL27A, VEZF1, MATR3, HBA2, PRP4K, HADH, STXBP2, RBM15, RIPK2, YTHDF1, EIF3F, POLR3A, LANCL2, TBL2, RBM26, CENPM, SRM, PPP4C, GSTP1, EXOSC2, TRMT1L, PUM3, CKAP5, HDLBP, HOXA5, BAIAP2, USP27X, TOMM22, H4C1, AMMECR1, EPB41L2, DHTKD1, RSBN1, CSNK2B, PSMB1, PALLD, VDAC1, DDX6, EFTUD2, RPA1, HK1, USP39, KIF5A, SBSN, ABRAXAS2, TOP2A, GTF2H2, REPIN1, PGRMC2, FAM117B, HSPA1L, RNF40, PSAT1, EXOSC4, SNRPD3, HUWE1, NHLRC2, GBE1, AKR1A1, PTPN23, PLEKHA5, GDPGP1, SEPTIN6, DRG2, PTGES3, RPS3, UFC1, BLVRA, P3H1, ENPP1, SURF4, RAN, APIP, PYGM, E4F1, ARG1, PARP1, AP2A2, PPP1CA, RFC3, SNX27, CBR3, NRBP1, POF1B, TUBB2A, NSMCE2, SLIRP, DNAJA1, NUSAP1, PSME3, ZNF148, KPNA5, TSLIG3B, DST, PRIM1, GNL3L, GALM, FAM76B, DYNLT1, NEK9, ERLIN2, DKC1, NASP, CCDC85C, RPL14, FAM162A, GTF3C3, CRYZL1, HMBS, CAND1, STXBP1, TM9SF2, SRSF12, MRPS18A, CSK, ACTN4, PDLIM1, NIPSNAP1, CDKN2A, GCN1, BRCC3, MRPL18, EIF3B, LARP1B, NAA16, CDC42EP1, MRPS16, IGF2BP3, RPS6KA3, VCP, ATP1A2, AGL, TARDBP, AKR7A2, ANAPC1, MYH2, SFXN3, SAR1B, COMMD3-BMI1, SSRP1, PFKM, SLIT1, RAB8A, HSPBP1, TAGLN2, PYGL, NMT1, CCT5, PSMD1, TONSL, AQR, RANBP10, CSNK1E, ENAH, HNRNPUL1, PRKAA2, NAE1, TUBB8, SNRNP40, OSBPL11, SF3A3, TTBK2, MSTO1, CASP6, IRF2BP2, CTPS2, OXSM, NSUN2, PIN4, LRCH1, TUBA1C, NPLOC4, MT-CO2, HNRNPA1, EBP, ZFP91, JARID2, CPSF2, GFAP, RPS24, AIFM1, CST4, GEMIN5, EHD4, PITPNB, ELAC2, RBM7, HMGB2, ZNF503, FH, WDR6, RPL7A, LARP1, RSL1D1, RPL12, TMEM43, FIP1L1, ANGEL2, EIF4G2, LRRK1, PPP4R3A, RAB12, TMED10, STAU1, FAM120A, CDC20, ALKBH3, NOP56, RAB3GAP2, UTP6, GEMIN4, FAM50B, RADX, RAB10, AIP, ATP8B2, VPS26B, MRPL48, SCAMP3, KPNA7, PHF12, AP1M2, PGD, EMC8, PPP2CB, RABGGTB, NUDT21, KRT2, MICALL1, TUBB4A, G3BP2, POC1A, UGT8, ARHGDIA, CPSF3, STRN4, HSPA4L, ACTR8, SORD, GOT2, PFKL, CAPZA1, ZCCHC7, SEPTIN11, ALB, NISCH, DARS2, BPNT1, UBA1, PUM1, RPL23, ANXA1, WDR75, PNO1, SERPIND1, GEMIN8, BRD4, GDI2, TUBA4A, TRA2B, LMNB2, XPNPEP3, PDIA5, TIMM44, LANCL1, DLD, RPL26L1, NUCB2, ENO3, AHSA1, ETFDH, UGGT1, RPS13, KPNB1, ASS1, HAUS6, MRPL45, ARHGAP17, PPP6C, SERPINB12, HSP90B1, RBM4, ALOX12B, MRPS14, LARS1, ACSF3, CAND2, KPNA2, FKBP14, EIF4A2, CAT, ILKAP, ZNF691, STEEP1, MRE11, GRB10, IDE, TOP1MT, C4A, RFC1, H2BC15, GSR, TNNC2, RPN2, XPO1, USO1, GNL1, OGDHL, GSPT2, TLE3, HAL, SLC39A7, TRMT61B, SAMM50, RARS1, NLE1, EIF4A1, PABPC3, RPL10L, PUM2, EIF3M, CDK1, GSDMA, PATL1, RFK, SSB, PRPF4, TEAD3, KPRP, ZBTB33, WDR74, UCHL3, NME1-NME2, UBP1, BLVRB, STMN2, NDUFA9, THOP1, ASNS, BCLAF1, TOE1, DBR1, BZW2, SERPINB3, NFKB2, NEFL, PTBP2, CYCS, RPL8, MKI67, EDC3, TLE4, RUVBL1, RPS4Y2, DDX1, CASK, ALDH3A2, ATL3, DHCR24, RAB6A, CYC1, PABPC4, PITPNA, QTRT2, NHERF2, GYS1, NRDC, NUCLEOLIN, MCM3, FUBP1, CCDC47, IP6K1, RAE1, ISG20L2, RPS10-NUDT3, CASP14, H3-7, ELOC, CASC3, RAC3, CDK4, CBR1, DIS3, HSPB1, CARM1, TRMT61A, PUF60, MAIP1, RNASEH2B, C1orf35, HEATR3, TRMU, NUP85, MCM2, STAT1, DDX31, DHX16, SF3B3, NFXL1, CPSF7, SNRPD2, RECQL, SHMT2, SF3B1, HINT2, KPNA4, KPNA3, AK4, PTER, NUP98, ACTR3, CHID1, ZNF76, PSMD11, DDX17, PABPC1L, UQCRC1, CCT2, PRKAA1, PIP4K2C, CNOT1, MAEA, PARP2, CAPN1, HNRNPA2B1, FEN1, CANX, YY2, RGPD3, BRD2, LTF, COMMD3, TXN, FAH, TOP3B, PRPSAP2, TOR1B, DDX21, ACSF2, DYNC1I2, TMEM214, USP15, CEP170, NCCRP1, FASN, ARCN1, MRPL38, SMG8, GTF2A1, EIF3K, PEBP1, PCF11, RPS23, RLF, AK6, LACTB2, CTR9, RSRC2, GSK3A, MYH11, RAB4A, TWF2, SUPT5H, PGRMC1, MCTS1, HNRNPL, PIP4K2B, DCXR, CYB5A, SEC24B, CUL1, RAB13, RAVER1, AP2A1, UBA5, TUBB, PCK2, EEF1A2, PGAM5, FKBP2, TAOK2, ACAT1, ACTG2, WDR73, PPP6R3, TES, GIT2, ACTG1, CLTC, SCML2, KARS1, ZNF687, EEFSEC, EIF4G1, MSH6, RABGGTA, MCMBP, SFXN1, INTS13, USP22, SUCLG1, FHL2, ZFR, SBDS, CRNKL1, WDR44, CFL1, OTUD3, OSBP2, HPRT1, STUB1, NMD3, OLA1, NUTF2, ADAMTS1, CHCHD3, DLX5, PLS3, GSTO1, PQBP1, SLC25A3, LIMS4, BCKDK, RNF25, RO60, NDUFA12, ESYT1, LTA4H, MAP4, CCT8, ARAF, ACP1, MRPS5, EPRS1, PAPSS1, BOLA2-SMG1P6, PMPCA, OSGEPL1, CHORDC1, DHX9, TPM3, CRABP2, ZNF195, HLA-A, TOR1AIP2, GFUS, CBX4, NCKAP1, PSMA4, STIM1, COX4I1, MRPL10, RNF138, WDR77, RAB21, BRD3, LONP1, TCF20, TAOK3, EIF3H, SIGMAR1, TFCP2, EDC4, METAP2, MLEC, DVL2, GTF3C1, DDRGK1, COXFA4, POU3F1, ATP6V0D1, RAC1, PCBP2, MAD2L1, ZFYVE1, A2M, GRK2, TRMT10A, NAA11, TRIM41, DDX41, MRPS24, CAMK2A, CA2, PPP2R1B, AXIN1, RPS11, KRT74, ZNF598, ACTB, MCM5, PAK1IP1, PRIM2, TPM1, UFM1, RAB35, MRPS9, DHX30, PUS1, PPIB, PAICS, SERPINH1, SNX2, AARS2, YWHAB, NDUFAF3, DNAJC7, SND1, OSBPL3, AKR1B1, HSPA8, S100A9, HAUS5, FNBP1L, NONO, CPSF1, EML2, GFPT1, AKAP8, LMNA, HEY1, ERGIC2, CDK9, UTP4, GAPDH, MAZ, TXNDC12, YWHAQ, OR4K3, MTAP, CHD1L, TNIK, CDC42, MYH14, SMU1, SFPQ, POTEE, RPS4X, CRIP2, AHCY, EPB41, HACD3, MRPL30, IBA57, DDX24, RBM4B, OTUB1, DHX36, PRPF8, ATP6V1H, ATAD2, FDPS, SSR4, RAB3C, GLE1, NEFM, MAPK6, EIF4ENIF1, UPF1, CPSF6, STT3A, PAXIP1, TAOK1, NOLC1, NSUN5, WDR37, SUMO3, ME1, EIF3I, MSN, DBNL, PTBP3, IFIT5, GALK1, HLCS, METTL1, ALDH18A1, PPID, TEAD4, CKAP4, TMEM14C, NCDN, RBBP6, TMED2, ASB6, MRPL37, CDK12, PYGB, ARIH1, CCDC124, SOD1, RPS20, KDM3B, NSRP1, PTPA, CHD1, MRPL9, MLF1, PRPF19, CKMT2, ZNF451, CKB, MAPK3, NDUFV1, PDCD6IP, TGM1, RRP9, YARS2, NOC4L, IDI1, EIF4A3, MACROH2A1, KRT6B, MCM6, TRIP13, CWF19L1, PGAM1, EIF2B1, TPI1, MT-CO3, GOPC, PFN1, FRA10AC1, MTREX, NEK7, WDR33, SCLY, MTHFD1L, CYRIB, AAAS, ALDOA, SRSF10, AAMP, GFPT2, RPL15, LIMD1, DUS1L, MAPK1, TMEM33, BCAP31, RBM12B, SEC13, RPUSD3, PCGF3, TUBA8, ANKFY1, EPB41L3, API5, MAT2A, SUMO1, DTYMK, CPNE1, THRAP3, PRPF6, PPP1R10, DARS1, NPM1, GMDS, AMOT, GIT1, GLG1, TBL1X, LYZ, ETHE1, IDH3G, SLC25A13, NDUFB3, MAGED2, RPL13, PDS5B, SEPTIN7, JUP, HNRNPH1, DYNLL1, HLA-B, MRPL51, MORF4L2, DCUN1D5, DLG1, MMS19, LYPLAL1, THOC3, PBK, ABCF1, ACTL6A, PSMA7, VPS11, CORO1C, MYL6, TFAP2D, RPL24, LOC102724560, ERGIC1, GSK3B, STRBP, DDOST, G3BP1, CHURC1-FNTB, DDX3Y, WAC, PAFAH1B3, RPF1, CSTF3, MRPL4, RPS9, AASS, EIF3G, COPS5, ZFP36L2, STRN3, RTCB, S100A8, NIF3L1, EZR, MAP2K1, GNAO1, ZC3HAV1L, AZGP1, XRCC6, CSTF1, SOD2, MRPL17, ELP2, ATIC, CACYBP, ZHX3, GRSF1, MAGEB2, YTHDC1, LLGL1, HDHD3, SMAD2, EEF1D, PSMB5, GNB1, CAMSAP2, GAPDHS, ILK, ERO1A, RDH13, TPP2, CSNK2A2, AGAP1, PISD, HSPA5, ANXA7, PDLIM7, PWP2, AMOTL1, RPRD1B, PKLR, TRIM25, TRIM28, DDX42, IPO5, C2orf69, VPS35, CLTCL1, PLRG1, HNRNPU, GLO1, PDHB, SARS2, PA2G4, HSP90AA1, EEF1A1, USP13, TUFM, NFKB1, H2AC4, SIX1, NDUFA8, NUP205, KRT1, HNRNPCL4, WDR12, SATB2, GNAI3, CBX3, OBSL1, PACSIN3, MRPL3, ADD3, NANS, CCDC51, SUMO2, AP1G1, MDH1, ZNF207, AKAP17A, RPL21, SDF2L1, RPS6KA1, NME1, PSMD3, KRT78, AMPD2, RPL7, CSE1L, PSMD2, PRPS1, PSME2, YTHDF2, ATP5F1A, MYH7, PPIL1, EIF5, PPP1CB, APOD, NOB1, ZNF281, PPAT, ATP5IF1, RAI14, TFAP2A, DAP3, RAB1A, MTA1, ING3, EML4, CDK2, DNMT1, ARF4, LIMK1, ATP5MF-PTCD1, AP1M1, ZNF143, GGCT, TMED9, YWHAH, GAK, OSBPL9, NUDC, DDX56, ATP12A, SDHA, EIF4E, SLC33A1, LCLAT1, RPLP0, COPB1, EIF3L, RPS12, ACTR2, CHEK2, PSMD8, EMG1, PHB2, TEAD2, SAFB2, SEH1L, DCAF7, IGLL5, ABCF3, USP7, FOXJ3, DAD1, WDR3, CREB5, NUP88, ZKSCAN4, MAPKAPK3, EHMT2, RIOK2
Column: ijbsv22p5475s2.xlsx-Sheet1-Unnamed_5

Genes (693): SEPTIN11, NUDT19, PHF6, RPL26, TRA2A, MCM7, ZC3HAV1, AMOT, POFUT1, DBNL, MRPL48, PLOD3, DARS2, SKIC8, RPA1, NHERF2, RPS23, ZFP42, PUM3, HOXA5, FKBP4, MRPL10, HSP90AB1, NOP58, POLR2H, LMNA, RO60, BPHL, GBE1, EARS2, RPS3, SDF2, RPS14, KPNA4, THOC5, SNIP1, MDH1, HINT2, HMGCS1, JARID2, CCT2, SF3B4, RPL23, GAPDH, DCAF7, RPS5, GNAI3, DHTKD1, SHMT1, UCHL1, CTH, MYBBP1A, RPL39, CBLL1, PRDX1, TXN, MAPK6, MRPL27, CCT7, NUP93, MTMR6, RPL22, CCNT1, NIT1, HSPA4, ANXA6, METAP1, RFK, FECH, VDAC2, EML1, DCP1A, RPL27, CHORDC1, WAC, PPP3CB, ANGEL2, IGF2BP2, MRPL13, ABHD10, SEPTIN2, ARF5, TWF2, CSNK1D, PFN1, ANKRD28, WDR33, HNRNPK, DNPEP, MEMO1, LIN7C, TSR1, IDI1, HNRNPA1L3, SMAD1, PSMA1, YLPM1, MLEC, PEPD, RPS16, SCLY, PFAS, ALDH3B1, SORD, ZNF768, POGZ, GRWD1, CREB5, GTPBP4, ME2, PAPSS2, GNL3L, PDHA1, HSPD1, ARRB2, PGAM5, H3-3B, SNRPD3, XPOT, NDUFA6, SRRT, SLC30A7, APTX, SSRP1, RAB4A, AHSA1, CTNNB1, SF1, EEF2K, AIP, OAT, NHLRC2, ANKRD52, COPA, ANXA5, RPL35A, RPL3, TONSL, USP22, GOPC, SCAMP3, SAP130, CSTB, PPP1R10, HDHD5, ELOA, RPL10, DBR1, TPT1, TUBB4B, WDR11, PGM1, DUS1L, TUBB, SUPV3L1, BRPF1, RPL36, HNRNPL, FKBP2, SMPD4, SLC25A31, LARS1, OGT, TUBB2A, RPLP0, PPID, SEC24A, PKM, PPIL4, YWHAE, CHD1, GRSF1, RHOA, FAH, PRDX3, ALDOA, STAT1, TXNDC5, BKGD, TACO1, CKB, USP39, GDI2, RPL24, MRPS2, TLE4, RPL28, UBA52, PPP3CA, RPLP2, PRPF19, DDX42, CTBP1, USP9X, PDIA5, PCBP2, NIP7, PYCR3, MACROH2A1, HLA-B, GLRX3, PDIA6, SHMT2, SDHA, NAA10, H2AZ1, MSH6, EPB41L2, RPL10L, PIP4K2A, EMC8, PRCP, UBA5, COMMD3, FSCN1, DARS1, WDR54, PYCR1, TRMT61A, GNPDA1, ERP44, RARS1, NRBP1, MYH11, CENPB, HNRNPUL1, CTBP2, RPL18, IBA57, TNPO3, RAE1, TPP1, MCM5, HK3, MCTS1, SMAD5, PTPA, INTS11, RBM4B, FASTKD4, ARPC3, FAM117B, CLGN, PPP1R8, GLYR1, LUC7L2, HAGH, NDUFA8, HNRNPA2B1, IRS4, DCXR, AK4, MRPS7, TCP1, FAM50A, PRKACA, MECP2, NAP1L1, ETF1, POLR1C, CTPS1, DLD, ARPIN, BZW2, SLIRP, NIPSNAP3A, CHERP, NEFH, HNRNPH3, METAP1D, PTGES3L-AARSD1, GMPPB, RANBP9, TCF7L2, FBL, TUFM, B3GLCT, RPL8, ABCF1, PRPF4, RPS9, BCCIP, SDF2L1, PRPF38A, CLTCL1, PRDX2, PEBP1, SLC39A14, RPS11, NONO, CKMT2, NUP43, PDIA3, RPS18, DCPS, ZNF207, GIT1, HNRNPLL, SMARCA2, EIF3I, RAB21, IDH3B, MED15, AARS2, SUMO1, SMU1, AGO1, SCD, TXNRD1, OSBPL3, HNRNPH1, HINT1, DDX24, CRTC2, RPL9, CAND2, P3H1, UPF1, ILF3, ARMC6, ASMTL, XRCC6, SIX2, CCT5, PTPN1, DPYSL5, SUPT5H, PTGES3, RPS8, RPL21, GSTM5, IDH2, RTCB, RPL27A, SURF2, EIF3B, EIF5, ELAVL1, CSNK2A1, MDH2, UTP15, PCGF3, RGPD3, MCCC2, DDX41, IDH3G, VPS29, GLUD1, RPS26, SNRPD1, MYG1, RPS6KA2, RACK1, DAP3, SNRPC, TMPO, RANGAP1, ZNF326, TRIM28, RPL15, HNRNPF, POLDIP2, ORC5, RPL7A, PITHD1, APIP, BOLA2-SMG1P6, RPL19, ESD, NAMPT, CAPN1, HEY1, POTEF, DNAJA2, ZC3HAV1L, RPS19, NKRF, ZNF574, ATIC, CNN3, CDX2, H3-7, CHDH, ATP5IF1, TOP1MT, ATXN2L, LACTB2, YWHAH, ADD1, CRABP2, LRPAP1, RPUSD2, P4HB, RSL1D1, GOT2, ENO1, H2BC15, SUZ12, MTAP, FMC1, CKMT1A, DDX39A, PTER, RPL26L1, NME1, RPL23A, TPI1, MCM4, EEF1A1, EEF2, PRMT8, TP53, OSGEPL1, IGF2BP1, SFPQ, CCDC124, RPS27A, IMPDH1, NDRG1, CA2, ZBTB33, MAT2B, COX6A1, RBBP4, NME1-NME2, PM20D2, CPOX, USP27X, RBM12B, LOC102724560, RCOR3, GMPPA, TLE3, SEC11A, CSDE1, RAP1GDS1, DCAF13, MRPL18, RPRD1B, TLK1, HDHD3, YWHAG, CTPS2, IMP4, HNRNPA3, WDR1, SERPINB12, FRA10AC1, MRPL22, GTF2I, CDK13, FARSA, TBCE, IMMT, MED1, NANS, TMED10, NBR1, PDLIM1, S100A8, PDIA4, RPL11, MATR3, PISD, PSMA7, TFCP2, PPP1CA, LUC7L, NPM1, COPB2, IMPDH2, DNAJA1, TUBA8, APOBEC3F, ST13, DDX1, DDRGK1, PHGDH, SF3A3, UFM1, SND1, LIN7A, NCBP1, CENPV, TUBB6, NUCLEOLIN, RPS24, AKAP8, YARS1, TBL2, SAFB2, AIMP2, MEPCE, TOMM22, ETHE1, PRKAA2, HSP90AA1, PCBP1, EIF4B, CANX, EIF5A, AP2A2, ACTR1A, WDR46, EIF4E, BLVRB, HNRNPA0, AKR1B1, KPNA3, CBLB, SUMO3, GLDC, CYB5A, ACTL6A, DYNLT3, PPAT, FKBP14, ABCE1, NLE1, PIP4K2C, INTS13, SNRNP70, RPL13A, OGFOD1, HLA-A, DYNC1I2, UAP1, STRN, SLC25A5, PHF3, MRPS5, BCLAF1, RBM14, RPS4X, RPS2, AKR7A2, FERMT2, MRPS16, PSMC4, CSNK1E, VCP, MRPL37, CSNK2B, SCP2, MYH7, CBX3, RBM42, G3BP1, RAVER2, SSR1, POLR2A, COPS3, SMARCC2, PPIL1, NCCRP1, SQSTM1, HSPA8, PABPC1, MYDGF, SF3A2, ZNF76, SPAG9, ERGIC1, SMARCC1, KARS1, DDX3X, IVD, RPS25, ZNF384, RPRD1A, GSTP1, GTF3C2, SUMO2, ZNF703, DHCR7, METAP2, HNRNPA1, H4C1, NSMCE2, EIF3A, UFL1, TAOK1, MPST, PUS1, BUB3, SUCLG1, PACSIN3, RPL13, PGRMC1, RCC1, UQCRC2, UFC1, GSR, HARS1, PSMD14, TRIP6, ALDOC, MRPS10, ARHGDIA, CASP2, EDC3, ACAT1, TOP1, BOP1, MRPL51, WDR89, MRPL17, ARHGAP17, METTL17, MRPS11, ZNF24, ATXN2, RPUSD3, PRDX6, RLIG1, TTC38, CYC1, PCYT2, STRAP, AXIN1, CLINT1, MAT2A, TOP2A, PPP6R3, HARS2, PITPNB, WDR77, CLK1, FHL1, ZNF598, H2AC4, BRD3, CKAP2, BSG, PGAM1, ZNF638, SBDS, RPL18A, SNRPD2, GDPGP1, C2orf69, TAGLN2, PARD6B, NCLN, PCMT1, MRPL30, CISD1, RPN2, PDXK, VEZF1, HSPA1B, AKR1A1, EIF2S3, NIPSNAP2, HMGB1, STMN2, CTTN, DDOST, DDX56, PARP1, MICALL1, RBBP7, TLK2, EIF2B2, MRPS18A, PLRG1, CNDP2, DHX57, NSF, PPIA, RAN, GLO1, GALK1, PGM3, CFL1, FIP1L1, TWF1, RAB1A, BOLA2B, STRN4, PUM1, PMPCA, CCT6A, POF1B, RPL17-C18orf32, FLNA, KDM1A, PTBP1, THOC3, USP7, CAP1, TCF20, S100A9
Column: ijbsv22p5475s3.xlsx-Sheet1-Unnamed_5

Paper: PMC13215360
